Paper: PMC12375391
Gene lists read by software from the paper's tables and supplementary files (Rummagene). Names were converted to human gene symbols, whatever the organism studied; row order is not kept.

Column: v1.xml-Table_1b-Closest_gene
Genes (7): CLNS1A, GPATCH2, HK1, MAML2, SCOC, SUB1, WDR20
